Paper: PMC2845662
Gene lists read by software from the paper's tables and supplementary files (Rummagene). Names were converted to human gene symbols, whatever the organism studied; row order is not kept.

Column: pgen.1000889.s013.xls-Table_S2_RefSeq_genes-name2
Caption: within NAD sequences according to the RefSeq gene database, 729 of which were non-redundant (**Table S2**)  List of RefSeq genes located in NADs. Genes within NADs were identified with the UCSC Table Browser (RefSeq Genes Track, hg18 genome build). Note, that almost 30% of the genes are duplicated or even more amplified. Specific enrichment of different gene families in NADs is shown in Figure 3A.(0.39 MB XLS)  Click here for additional data file
Genes (475): ACOXL, ACTR3, ADA2, ADAMTS12, ADPRM, AMACR, ANAPC1, ANKRD20A1, ANKRD30A, ANKRD30B, ANKRD30BL, ANKRD34A, ANXA11, ANXA2R, APBA2, ASIC2, ATP10A, AUTS2, BAG2, BAGE, BAGE3, BAGE4, BAGE5, BCL2L11, BUB1, C1QTNF3, C5orf34, CALN1, CCDC138, CCL28, CCT8L2, CDH4, CECR2, CHCHD5, CHRNA7, CKAP2L, CRCT1, CRNN, CYFIP1, DAAM2, DEFA1, DEFA3, DEFA4, DEFA5, DEFA6, DEFB1, DEFB103A, DEFB103B, DEFB104A, DEFB104B, DEFB105A, DEFB105B, DEFB106A, DEFB106B, DEFB107A, DEFB107B, DEFB109B, DEFB115, DEFB116, DEFB118, DEFB119, DEFB121, DEFB123, DEFB130A, DHRS7B, DNAH9, DPP10, DUX4, ECRG4, EDAR, EIF2AK3, EIF5AL1, FABP1, FAM86B1, FAM86B2, FAM90A7, FANK1, FBLN7, FGF10, FHL2, FLG, FLG2, FOLH1, FOXD4L1, FOXD4L4, FOXD4L5, FOXD4L6, FOXI3, FRG1, FRG2, FRG2C, GAB4, GABRA5, GABRB3, GABRG3, GALNT17, GCC2, GOLGA8F, GOLGA8G, GPR45, GTF2H2, GTF2H2C, GTF2H2C_2, HCN1, HDHD5, HERC2, HGSNAT, HJV, HMGCS1, HRNR, IL17RA, IL1A, IL1B, IL1RN, IL36A, IL36B, IL36G, IL36RN, IL37, IL38, IRX1, IRX2, IRX4, IVL, KCNJ12, KHDRBS2, KIF6, KPLCE, KPRP, KRCC1, LARGE1, LCE1A, LCE1B, LCE1C, LCE1D, LCE1E, LCE1F, LCE2A, LCE2B, LCE2C, LCE2D, LCE3A, LCE3B, LCE3C, LCE3D, LCE3E, LCE4A, LCE5A, LCE6A, LELP1, LGALS9B, LIMS1, LIMS3, LIPI, LONRF1, LRFN2, MAGEL2, MALL, MAP2K3, MARVELD2, MDGA2, MERTK, MKRN3, MOCS1, MRPS30, MRPS9, MTLN, MYH1, MYH13, MYH2, MYH3, MYH4, MYH8, MYO1D, NAIP, NATD1, NBPF10, NBPF15, NBPF20, NCK2, NDN, NIPA1, NIPA2, NNT, NOTCH2, NPAP1, NPHP1, NSMCE3, OCA2, OCLN, OR10AG1, OR11G2, OR11H1, OR11H12, OR11H4, OR11H6, OR4A15, OR4A16, OR4A47, OR4A5, OR4B1, OR4C11, OR4C12, OR4C13, OR4C15, OR4C16, OR4C3, OR4C45, OR4C46, OR4C6, OR4K1, OR4K13, OR4K14, OR4K15, OR4K17, OR4K2, OR4K5, OR4L1, OR4M1, OR4M2, OR4N2, OR4N4, OR4N5, OR4P4, OR4Q3, OR4S1, OR4S2, OR4X1, OR4X2, OR5AP2, OR5AR1, OR5AS1, OR5D13, OR5D14, OR5D16, OR5D18, OR5F1, OR5I1, OR5J2, OR5L1, OR5L2, OR5M1, OR5M10, OR5M11, OR5M3, OR5M8, OR5M9, OR5T1, OR5T2, OR5T3, OR5W2, OR8H1, OR8H2, OR8H3, OR8I2, OR8J1, OR8J3, OR8K1, OR8K3, OR8K5, OR8U1, OR8U3, OR8U8, OR9G1, OR9G4, OR9G9, OTUD7A, PAIP1, PAX8, PDE4DIP, PEG3, PGLYRP3, PGLYRP4, PIRT, PLAC9, PLGLB2, POLR1B, POLR3GL, POTEA, POTEB, POTEC, POTED, POTEF, POTEG, POTEH, POTEM, POU3F3, PPIAL4A, PPIAL4C, PPIAL4E, PRIM2, PSD4, PSG1, PSG11, PSG2, PSG3, PSG4, PSG5, PSG6, PSG7, PSG8, PSG9, PTPRT, RAB23, RAB6C, RABL2A, RAD17, RANBP2, RBM11, RGPD3, RGPD4, RGPD5, RGPD6, RPIA, RPL10L, RPSA2, RUMY2, RXFP3, RYR3, S100A9, SCO1, SERF1A, SERF1B, SFTPA1, SFTPA2, SFTPD, SH3RF3, SLC20A1, SLC35F5, SLC45A2, SLC5A7, SMCP, SMN1, SMN2, SMYD1, SNRPN, SNURF, SOWAHC, SPACA3, SPAG11A, SPAG11B, SPATA31A5, SPATA31A6, SPATA31A7, SPECC1, SPMIP9, SPRR1A, SPRR1B, SPRR2A, SPRR2B, SPRR2D, SPRR2E, SPRR2F, SPRR2G, SPRR3, SPRR4, ST6GAL2, SULT1C2, SULT1C3, SULT1C4, TARS1, TEKT4, TGFBRAP1, THNSL2, TMEM11, TMEM121B, TMEM220, TMEM254, TMEM267, TMEM87B, TMEM98, TP53TG3, TPTE, TPTE2, TRIM48, TRIM51, TSLIG2, TTL, TUBA3C, TUBGCP5, TXNIP, TYW1B, USP17L2, USP22, UXS1, WSB1, XKR3, ZBTB35, ZC3H6, ZC3H8, ZFP14, ZFP28, ZFP30, ZFP82, ZIM2, ZNF100, ZNF107, ZNF117, ZNF138, ZNF141, ZNF208, ZNF248, ZNF25, ZNF253, ZNF254, ZNF257, ZNF260, ZNF273, ZNF33A, ZNF345, ZNF37A, ZNF382, ZNF383, ZNF420, ZNF429, ZNF43, ZNF430, ZNF431, ZNF451, ZNF461, ZNF470, ZNF471, ZNF479, ZNF486, ZNF492, ZNF493, ZNF506, ZNF527, ZNF529, ZNF540, ZNF566, ZNF567, ZNF568, ZNF569, ZNF570, ZNF571, ZNF573, ZNF583, ZNF585A, ZNF585B, ZNF595, ZNF607, ZNF626, ZNF667, ZNF675, ZNF676, ZNF679, ZNF680, ZNF681, ZNF682, ZNF705D, ZNF708, ZNF71, ZNF714, ZNF716, ZNF717, ZNF718, ZNF732, ZNF737, ZNF738, ZNF790, ZNF793, ZNF829, ZNF835, ZNF85, ZNF875, ZNF90, ZNF91, ZNF92, ZNF93, ZNF98, ZNF99, ZNG1B, ZNG1E, ZNG1F
